Paper: PMC12586688
Gene lists read by software from the paper's tables and supplementary files (Rummagene). Names were converted to human gene symbols, whatever the organism studied; row order is not kept.

Column: 41467_2025_64244_MOESM1_ESM.pdf-1-C6
Genes (5): C2 C3 C4A C5 PSMD1
